Paper: PMC6509146
Source: Rummagene, which extracts columns of genes from supplementary tables. Genes are given as human symbols even where the study used another organism, and not in the table's order.

Column: fendo-10-00271.nxml--Gene_Symbol
Caption: PARP1PARP2PARP3PARP4TNKS1TNKS2PARP6PARP7PARP8PARP9PARP10PARP11PARP12PARP14PARP16Trp53Mapk8 (JNK1)Mapk9 (JNK2)PPIAHPRT
Genes (17): PARP11, TIPARP, PARP6, PARP8, PARP4, PARP16, PARP1, PARP14, PPIA, PARP10, TNKS2, PARP12, PARP2, TNKS, PARP9, HPRT1, PARP3
